Source: Rummagene, which extracts columns of genes from supplementary tables. Genes are given as human symbols even where the study used another organism, and not in the table's order.

Genes (94): RARRES1 CEL FKBP1B ZNF624 CCDC188 PCDHGA2 C9orf50 KBTBD8 IFI27 U2AF1L4 TMEM37 TMEM25 DHFR2 ABCC6 CASZ1 NTS GTF2IRD2 ZNF25 ZNF700 PRODH LEKR1 OSR2 PCDHGA6 HUS1B FAM111B ZNF254 STXBP4 ZNF320 CCDC112 RTEL1 TRAPPC3L GPR75 ZFP14 CARD9 SASS6 ITK TLCD3B NDST3 KIAA1671 COMMD3 SQOR PNLIPRP3 TOPORS MORC3 FAM89B JAM3 LRRN4CL HELB S1PR1 OGDHL PRRG2 L3MBTL1 COL3A1 PYROXD1 MYOZ3 KCNQ4 PTAFR MYO5C GDPD3 TRIM56 NFAT5 AQP1 PRRT2 PCDHGB7 ZFP3 ZNF836 IQGAP2 SCG3 SARNP NAA16 TMEM256 CIMIP2C PIBF1 SNX32 MYLK3 FMC1 ZBED6 NXPH3 ZNF490 INCA1 LHX9 EFNA3 CD33 HID1 LIG4 PRDM1 NOXA1 LACC1 SNORC FUT1 PCDHB14 REG3G PLXNA2 TMEM81
Column: 44319_2025_443_MOESM2_ESM.xlsx-siLSM14A-HU_vs_siLSMA14A-NT_DE-GeneID

Genes (96): MYO5C LHX9 EFNA3 ZNF836 PCDHGB7 PTAFR LIG4 GDPD3 MYLK3 SARNP KIAA1671 PRDM1 SCG3 KBTBD8 TOPORS SNX32 TLCD3B S1PR1 LACC1 MYOZ3 SQOR FKBP1B SNORC GPR75 RTEL1 HUS1B TMEM81 FAM89B MORC3 ZNF490 NXPH3 CIMIP2C NFAT5 MACF1 PYROXD1 PRRT2 LRRN4CL U2AF1L4 TMEM256 TMEM25 ZBED6 PRRG2 ZNF25 ZNF700 OSR2 CARD9 MYO18A ZFP3 PLXNA2 ZNF254 PCDHGA6 STXBP4 COMMD3 FUT1 IFI27 H4C12 L3MBTL1 REG3G ZNF320 ZNF624 PIBF1 TMEM37 ABCC6 HID1 INCA1 ZFP14 CEL CD33 C9orf50 HELB COL3A1 PCDHGA2 TRAPPC3L CCDC112 PNLIPRP3 FAM111B OGDHL IQGAP2 NTS RARRES1 GTF2IRD2 ITK AQP1 PCDHB14 NOXA1 SASS6 LEKR1 PRODH TRIM56 DHFR2 NAA16 NDST3 CASZ1 JAM3 CRYBG3 KCNQ4
Column: 44319_2025_443_MOESM2_ESM.xlsx-siLSM14A-HU_vs_siLSMA14A-NT_DE-GeneName

Genes (134): JRKL SYTL5 SMAD1 ZNF721 STAG3 CHML RGMA CFAP58 PNCK RTEL1 INAFM1 ZNF302 PTAFR AGAP2 TMEM81 LUC7L3 CARD9 MYEOV PTPN6 CDS1 HUS1B TMC4 PAM16 TMEM184A PCDHGA2 GPR68 TOPORS ZNF546 LARP7 MYO5C CCDC18 CTSW CKLF CBLN3 SLC60A1 ISM2 FOXN2 SIRPB1 ATP1A3 HEXD GNB3 RORC LRRC4B RASGEF1C NKAIN1 LBX1 LNP1 TRPM2 CHADL PRKN ZNF230 TEKT3 IPO4 TCF24 GRIP1 DRC10 FMC1 ZFP69 CCDC112 GALNT3 TRMT13 ZNF624 SAMD9L HMGN5 U2AF1L4 SEMA3D RUNDC3A CASZ1 CCDC157 ZNF33B LMOD3 MYCL PRODH LACC1 INHA ZNF181 RAB3C PXMP2 ZNF347 DHRS2 RIMS3 ZNF468 MTM1 LRRC32 SH3YL1 ZFP14 LYAR RAB39A SNPH AP3B2 FOXE1 CLK4 FMO5 PRR36 ZNF83 ANGPT1 PEAK3 FAM111B ZNF680 TMEM37 PRR15 IFT74 GDPD3 TUBB3 ZNF25 KIAA1586 ZBTB8A CIMIP2C ANXA9 CEL HES4 MYOZ3 NAP1L5 PADI3 BICDL1 PARD6B STXBP3 ASAH2 NEB PPIL4 MBLAC1 MXRA8 HELB CCDC181 TAFA3 NXPH3 PTH1R PYROXD1 OSR2 ANKRD30B KCNJ2 MUC1 ZNF654 PDGFA
Column: 44319_2025_443_MOESM2_ESM.xlsx-siLSM14A-HU_vs_siCTRL-HU_DE-GeneID

Genes (135): RORC FAM111B LUC7L3 LACC1 CHML CCDC157 MYO5C HEXD NKAIN1 TMC4 FOXN2 PEAK3 AGAP2 ANXA9 IFT74 GRIP1 NXPH3 ZNF83 ZCCHC3 MTM1 ZNF302 TRPM2 TMEM81 RAB3C ISM2 CFAP58 TEKT3 SLC60A1 KCNJ2 CCDC181 ZNF181 ZNF654 PTAFR TUBB3 ATP1A3 PAM16 PCDHGA2 ZNF680 SNPH MYCL CARD9 DHRS2 INAFM1 PNCK ZNF468 IPO4 TOPORS TCF24 PDGFA LBX1 HES4 CCDC18 GDPD3 CKLF HMGN5 MXRA8 ANGPT1 ZFP69 PRODH ZNF624 STAG3 PRKN KIAA1586 ASAH2 ZNF546 INHA DRC10 PXMP2 ANKRD30B TRMT13 RUNDC3A ZNF347 ZFP14 GNB3 PARD6B PRR15 PPIL4 RGMA MBLAC1 CIMIP2C NAP1L5 CHADL HELB JRKL CDS1 OSR2 CCDC112 PTH1R CLK4 PYROXD1 ZNF230 H2BC9 LNP1 TAFA3 RASGEF1C HUS1B ZNF25 BTBD8 FOXE1 SH3YL1 SEMA3D NEB STXBP3 RAB39A MUC1 LARP7 AP3B2 RTEL1 ZNF721 RIMS3 TMEM184A ZBTB8A GALNT3 SMAD1 LMOD3 PTPN6 CBLN3 MYEOV SYTL5 SIRPB1 CEL ZNF33B GPR68 SAMD9L LRRC4B PADI3 LRRC32 U2AF1L4 LYAR BICDL1 CTSW TMEM37 FMO5 MYOZ3 CASZ1
Column: 44319_2025_443_MOESM2_ESM.xlsx-siLSM14A-HU_vs_siCTRL-HU_DE-GeneName

Genes (72): DND1 TMEM81 SCARF1 AMT SSC4D ZDHHC20 CCDC74B CFAP77 PAGE2 ZBED6 CHADL ZNF169 RORC PCSK1 ZNF322 PROB1 PPM1E C4A RHOU DLK2 CTSW TSPAN5 HID1 SERINC5 ZNF443 FRRS1 POMK LIN37 CCDC69 KLHL11 FAM89B TEX22 ULBP2 LRRC46 SMCR8 MTMR8 LSM14A LEKR1 ARL6 PTGS1 CEACAM19 IGFBPL1 SNORC NCR3LG1 PCDHGA2 H1-5 STAC3 SLC25A10 INO80D TLCD3B LAMB4 CFAP43 CNR1 MAGEB6 CYP51A1 EFNA3 SLC2A4 TBX6 WNT10A SRXN1 SH2D3A PILRB PCDHGB7 ZBTB12 SLC25A51 SLC9A9 P2RY1 PCYT1B GTF2IRD2 C9orf50 IFITM10 LHFPL1
Column: 44319_2025_443_MOESM2_ESM.xlsx-siLSM14A-NT_vs_siCTRL-NT_DE-GeneID

Genes (78): ZDHHC20 TBX6 PPM1E CNR1 ZCCHC3 PAGE2 TLCD3B RORC LSM14A KLHL11 SSC4D PCDHGB7 CTSW DLK2 FCGBP SH2D3A C4A ZNF443 SOCS7 POMK INO80D STAC3 SLC25A10 CEACAM19 RHOU SCARF1 MT-ND6 P2RY1 WNT10A MTMR8 LRRC46 CFAP43 SRXN1 AMT C9orf50 ZBED6 SLC35E2B ULBP2 SMCR8 PTGS1 LHFPL1 TEX22 MAGEB6 CCDC69 TSPAN5 CYP51A1 FRRS1 HID1 LIN37 PROB1 MACF1 GTF2IRD2 LAMB4 TMEM81 DND1 PCSK1 IFITM10 ARL6 NCR3LG1 CCDC74B SLC2A4 SERINC5 PCDHGA2 H1-5 IGFBPL1 ZNF322 ZBTB12 CHADL CFAP77 LEKR1 FAM89B EFNA3 PILRB ZNF169 SLC9A9 SNORC SLC25A51 PCYT1B
Column: 44319_2025_443_MOESM2_ESM.xlsx-siLSM14A-NT_vs_siCTRL-NT_DE-GeneName

Genes (93): NKAIN1 C7 GDPD3 PCYT1B KCNJ14 ICAM4 ADGRV1 ALG10B MAPK13 PCDHB5 ULBP2 CDH3 RGMA MARCHF3 TAF1A NAP1L5 ZNF296 ENOX1 PABPC5 SMAD1 MBLAC1 IFITM10 TSPY1 XAB2 EFNA3 LRRC4B FCHO1 JHY KCNK5 ACAD11 ZNF846 MYO5C TMEM81 LYZ PCDHA5 ACVR1C NEB UCP2 PTPRR SPAG4 CORO7 PADI3 EFHB RAB3B PAM16 ATP1A3 LGALS12 OLFM2 ADM5 SSC5D CYP51A1 SH2D3A KCNE5 SMCO4 PRR22 CCDC110 TUT1 DTX4 REEP2 OGDHL CEACAM19 P2RY6 MYEOV ANKRD63 ISM2 GAL TIGD7 PRR36 PPP1R13L CES3 SEZ6L2 CHADL KLF1 ERBB4 DNAAF8 PPP1R3G SLC2A4 C4A NAT16 ETNPPL LYG1 ZNF322 IGFBPL1 VAX2 C9orf50 P2RY1 EGLN3 INHA SYT5 DLK2 DGKI SH2D1B MUC1
Column: 44319_2025_443_MOESM2_ESM.xlsx-siCTRL-HU_vs_siCTRL_NT-GeneID

Genes (96): SMCO4 EFHB ZNF846 ACAD11 PTPRR KCNJ14 FCHO1 P2RY6 C4A ALG10B LGALS12 TUT1 PAM16 SMAD1 ETNPPL INHA DNAAF8 KCNK5 SYT5 PCDHB5 ADGRV1 MARCHF3 LYZ MAGEA2 PPP1R13L ZNF296 C9orf50 PRR22 PCYT1B SH2D1B PCDHA5 NKAIN1 TIGD7 OGDHL CCDC110 DLK2 REEP2 SPAG4 XAB2 SH2D3A ENOX1 RGMA KCNE5 ISM2 MAPK13 LRRC4B NAP1L5 LYG1 ADM5 TMEM81 DGKI H2BC9 ERBB4 MBLAC1 SEZ6L2 MYO5C TAF1A OLFM2 MUC1 CHADL CEACAM19 P2RY1 CDH3 DTX4 CORO7 ZNF322 TSPY1 ACVR1C UCP2 C7 RIMBP3 VAX2 EFNA3 SSC5D ULBP2 KLF1 IFITM10 NAT16 NEB CES3 CYP51A1 SLC2A4 IGFBPL1 SDIM1 ANKRD63 PADI3 RAB3B ATP1A3 MYEOV GDPD3 GAL PABPC5 PPP1R3G ICAM4 EGLN3 JHY
Column: 44319_2025_443_MOESM2_ESM.xlsx-siCTRL-HU_vs_siCTRL_NT-GeneName

Paper: PMC12116771
